Source: Rummagene, which extracts columns of genes from supplementary tables. Genes are given as human symbols even where the study used another organism, and not in the table's order.

Genes (7): TMEM163, ANP32B, GPR25, PLCL2, SYNGR1, NDFIP1, IL12RB2
Column: genes-14-00405.nxml--e-QTL_Genes_GTEx
Caption: ATXN2, TNFSF11, DLEU1, RAD51B, EXOC3L4, CLEC16A, IL21R, IRF8, IKZF3, HROB, TYK2, SPIB, and SYNGR1 (**Table 1**)  PBC susceptibility loci and e-QTL genesMMEL1IL12RB2CD58FCRL3DENND1BCACNA1SLINC00299DNMT3ATMEM163STAT4CD28PLCL2RARBULK4TIMMDC1IL12ANFKB1TET2IL7RST8SIA4NDFIP1IL12BHLA genesATG5LINC03004CCR6ITGB8ELMO1TNPO3ZC3HAV1MYCANP32BTNFSF15WDFY4DEAF1CCDC88BPOU2AF1CXCR5ETS1TNFRSF1AATXN2TNFSF11DLEU1SRP54KCNH5RAD51BRIN3EXOC3L4CLEC16AIL21RDPEP2IRF8IKZF3HROBCD226TYK2SPIBSYNGR1GRIPAP1

Paper: PMC9957238
